Gene lists read by software from the paper's tables and supplementary files (Rummagene). Names were converted to human gene symbols, whatever the organism studied; row order is not kept.

Genes (2122): KLKB1, LTK, IL15, STIM1, PPARG, IARS2, STEAP3, BBS1, DKC1, JAK3, PRKD2, ATP5F1B, EPB41, RNF149, OAS2, CLASP1, ACY1, KDM6B, BSG, NPPC, ODAD3, AREG, AFAP1L2, CD74, ARL6, H4C15, MESP1, PFKFB4, RNF207, STX17, HERPUD1, RPL24, LMCD1, SOX15, KCNG4, NMB, RNMT, ACP2, PDGFA, PTPRM, CLCN6, GRM2, SLC6A5, FKBP9, FER, FGF22, CD70, ZDHHC4, VPS33A, CBX5, WNT10B, OXA1L, RRM2, SEMA3C, ADCY3, MYO1D, MTNR1B, NDUFS3, SPTBN4, ARAF, CHRNA3, STRADB, CRY2, PRKN, LAMA5, SCGB1A1, HEY1, PLEKHA2, ATP5IF1, ENG, TAF6L, MED12, SLC38A3, HBB, HNRNPF, MAPK1, GBX2, RNF144B, DHRS3, CD8B, SEC13, DYDC1, TUBB, DDX46, ITGB2, CD47, BDNF, ABCB1, OR52B2, HAPLN3, EP400, USP16, ARL8A, CARM1, FADD, RAB40A, RB1CC1, IFI44L, RPAP2, CCL20, PHLPP1, NUBP1, MIS12, SLC60A2, GLRA3, CAPRIN2, CHST7, RPL8, ARID4A, FOXA2, H3C8, METTL21C, EXOSC8, ADCYAP1R1, RPGRIP1L, DACT1, RAP1A, COL24A1, COLEC11, HSP90AB1, BICD1, SOCS5, DLL1, PRMT2, PSMA6, CNTNAP1, ESRRA, COL18A1, SLC39A4, MKKS, PSENEN, CDK6, NKX6-1, NIPBL, MAP7, HRG, MX1, PEX12, HHIPL1, PDGFB, DRD1, BBS2, PEMT, HLCS, MAP3K7, NOTCH1, AKAP5, OCRL, SLC32A1, CSTF2, SETD1A, DOK5, RACK1, CDC23, RELN, MRPS35, LAX1, INTS3, ARRB1, LCMT1, UBAP2L, KLB, TFDP2, AVPR1B, TPI1, ZHX2, WNT4, ACOT13, IL20RA, SNAI2, CASP3, EPHB1, SNAPC5, GSK3A, SLC34A3, MYBL1, HNRNPL, EFEMP2, JPH1, VEGFA, PTPA, CCL25, ZNRD2, SLC25A13, GIMAP8, HSP90AA1, TIA1, PLCB1, LGR4, RNF138, GRHL3, ARHGEF10, SLC11A1, NPM1, DNMT3B, CDK16, NAP1L3, PPP1R1A, TOPORS, SPARC, H4C12, NFATC4, IL2, CER1, CCNB1, IKZF5, PSMD1, PPP2R2A, IL5, CNIH4, ACVRL1, SF3B3, HACD4, ENY2, CAMK2G, GLO1, LTB, SLC5A3, HDAC3, ZCCHC8, DDX39A, RPTOR, H2BC15, TRIM13, TJP2, PDHB, NPHP4, IRX1, H2BC5, COX5B, CLDN19, HDAC1, CNOT4, HIRA, DTNA, MYH2, ATM, EXOC7, VAMP8, DYNC1H1, KLHL22, NKX3-1, KRT13, SULT1A2, HDAC2, ADM, TCTN2, LAMB2, CTCFL, SYNE1, NLRP10, PSMD7, ST3GAL4, UBE2S, FYN, PIN1, MSC, PSMB7, SOS2, STMN2, TNRC6A, HILPDA, SNAP25, CNOT12, ANXA8, FMOD, CXADR, BBS7, SLC4A11, GLI2, IFT122, MAPK8, TNIP2, CENPO, SMC4, COL2A1, HSPA1A, HBEGF, NRXN1, SPX, AKTIP, TAF1L, SRI, VEGFD, KCNJ9, PAFAH1B2, AXIN1, NDOR1, TCERG1, PLCG1, SYT11, TEX15, TRIAP1, MCM8, MYO18A, GIGYF2, CEBPD, SREBF2, TRMT61B, AGPAT4, UGT1A8, SLU7, MAJIN, SRPK2, TP73, ATP5PD, PLXNA3, ITPR2, NUP188, RPL18A, STAR, TBC1D10A, ALDH1A1, DPY30, EPHA5, ELOVL5, AFTPH, RSPO2, FZD5, FOS, FOXP3, FBP2, RNF19A, INS, PCM1, NRSN1, VEGFB, NR1D2, SCARB1, MDFIC, CFP, GFRA3, TNPO1, PADI1, SMARCB1, TMOD4, GOLPH3, IMPDH2, ADCY8, DNAJC21, CHUK, LDHB, KIF4B, POTEM, BAHD1, PSMB6, CCNG1, CHRNA5, ADNP, PRG4, MACROH2A1, VIP, IL3, MAP2K1, HNRNPAB, MED21, MMP11, H4C11, FBXW7, PKP2, PDE9A, ELOB, BIRC5, KIR3DL3, BBC3, PNPLA4, THBS3, FBXO11, NFE2L1, GPLD1, ZNF304, ATG5, FBXL15, CLPB, ATP11C, UNC13D, KL, IDUA, RALGPS1, SKI, CREB3, SYVN1, UCN, DTNB, IL1B, SLC26A8, RTN4, DLAT, SAMM50, IL27RA, DTX1, TARDBP, PTEN, PTPN1, NR4A3, AVPR2, STAU1, TAF1D, KRT2, MASP1, CPLX1, STAM, HOXC10, H3C14, DHCR7, IL36R, ZGPAT, MCM3, TNFRSF8, SRC, TIMP4, RPA2, GTF2I, EPHA3, IRX2, GSTM1, SGCB, SRSF1, PRIM1, PQBP1, CPSF2, PDE2A, SYT1, SSX1, NOL3, UNC5CL, MAPKAPK3, TIRAP, EIF3F, RBPJ, ABCB4, MED6, FGF10, MSGN1, KLHL10, ATP2C1, RBM4, AGTR1, KIF9, EXOC4, SEPHS2, PTBP1, PPA2, TIAM1, KMT2A, TMEM102, SIN3A, HSPA1L, PRDM2, SCGB2A1, LTA4H, DPY19L4, PPARD, PIGS, CAMK1, PRICKLE2, ZW10, GPC2, SRCIN1, KIF3C, NXNL2, MMP14, ADPGK, TRIM28, LIG4, ADGRA2, GDF7, YWHAE, IL17RD, POLE4, SEZ6, ROCK1, FANCC, C2CD4B, GABRR3, THBS1, POU2F1, SEC31A, SHOX2, PSMC2, ILK, CACNA2D4, STX8, ATP1B1, WDR1, BMPR2, ALG5, RPL10A, ERBB3, PTGS2, GAB1, NUP37, CDC25A, PLEKHA1, HGF, IL13, RPL7L1, RAP1GDS1, IL12A, STK26, YAP1, RANBP2, PDE4B, PABPN1, PXN, HSD3B7, RPL17, GLRA1, SNRPD3, TMEM259, TFDP1, SYT7, PDK4, UBQLN1, PDGFC, RBM10, ALDH1A2, PKD2, GNG4, CENPA, VPS4A, TAF10, TRMT5, CAPN2, ZNF703, ABCC8, MAP2K7, H1-5, ALDH1A3, SIK1, AKR1C3, GCNT1, TSEN15, RNF4, SNAPIN, GDF10, MRPL4, CFTR, PTK2B, SIRT1, ITGB1, AHCY, EOMES, TNP1, FGF4, TOP2B, PSME1, PAM16, SART1, LCE3B, SUFU, ATP2A2, TGM3, DHRS7C, LDLRAD4, RPS6KA3, TRAK2, AP2M1, UHMK1, LHB, OMA1, CCL16, HIPK2, WBP11, ITGA3, POU2F2, ACACA, CIB1, ADAM9, PITX2, DPF3, CTH, CCDC80, NR5A1, ULK2, NLRP3, SCN1B, BUB1, STIM2, MRPS22, AVP, STXBP5, PFKFB2, ITGA2, CTSH, VPS28, PIK3C2B, PSMB2, SDC1, FOXC2, ALDH3A1, BAG5, IFNA8, SOCS4, PXDNL, CD4, HLA-DPA1, CENPT, PGLS, SLC34A2, CACNA1I, FGFR4, ANPEP, PRDX1, ALDH8A1, GABRR1, NHERF1, MYO1E, FOXJ1, NR3C2, IL33, HS2ST1, PSMA5, NR1H3, VASN, SORL1, NLRP12, PPP1R15B, EI24, CLDN17, VARS1, SCN3B, SNX17, SRD5A1, EIF2AK4, TRAPPC3, DNHD1, KDR, TRPV4, MICU1, USP47, OR1L8, KLF4, FERMT2, APC2, SATB1, RGS22, METRNL, KATNB1, E2F8, CNTF, NR2E1, TNFSF11, RGS9, FANCM, ARID3A, EDNRB, GALNT12, VSIR, MAPKAP1, MAPK9, PAX6, UBLCP1, S100A13, GUCA1B, BBS9, STAG3, VRK1, UBE2G1, DGAT2, NRP1, WNT2, HLA-A, NDUFV1, SGCG, SERPINF1, NTF3, OSR2, HSPA2, CYP4F2, PHB2, AKR1C4, ZBTB46, H1-0, PTN, STRA8, YKT6, MBD4, SEMA4F, BCL10, CCN1, FGA, POLR2C, EXO1, SRPX2, BCAP31, FGFRL1, SCAI, WNT9B, NTN1, AKT1, CDK2, IFNA17, UST, NEURL3, PKD1, NAE1, IGFBP3, FA2H, AARSD1, IL21, PIK3CG, FABP3, DNAJB6, STAT1, MUC5AC, VAMP4, RBBP8, PLCG2, ZG16, SELENON, OR52J3, EPAS1, DDB1, H3-3B, IKBKG, SYNGR1, DUSP19, PDLIM5, SNF8, NDUFB2, MYOD1, RORC, RPS6KA1, IL1R1, DNAH5, UGT1A10, DENND1B, MRTO4, PFN2, CCL2, EGR1, SAA1, CDX2, TGFBR2, RNASEK, PGAP3, BAX, VPS29, NOP58, TEFM, TDRD5, INPP5E, SPN, CPEB4, CNOT6, ETS1, FPR1, PAX2, SGCD, CERS5, PLA2R1, BOD1L2, USP9Y, SIX3, APOE, OCLN, KCNE2, POLR2J, B2M, PKN3, H2BC9, NSUN3, PSAPL1, CNIH3, TSHZ1, RAB11A, KCNA5, IRAK1, TNFRSF21, EGFR, PROX1, PPP2R1A, EXOC1, C4B, LPIN1, BMAL1, FLRT2, TERT, CRHBP, CTSB, PLS1, NGDN, GSTM5, ECE1, SEMA3F, NEURL1, SMARCD3, SACK1D, ESR1, TRAF6, TMED1, FGF18, NUDT18, INSIG2, IFNA13, WASHC1, NCK2, BAIAP2L1, NRXN2, ADA, SLC13A2, IDE, VCP, FBXW8, HEXIM1, ST6GALNAC2, FGD4, NUDT16, RHOA, STIMATE, ATP1A2, HPCA, AP3M2, CACNG5, SLC44A1, SLC6A14, PALS1, ATP2A3, SLC45A3, DOCK1, NPFF, ZNF595, DIS3, DCDC2, EDC3, CA2, GHRH, AR, ANTXR1, PIK3IP1, SLC31A1, PBX1, DAO, MTX3, VAMP7, NRAS, EZR, STAT5A, NF1, AVPR1A, STX1A, LAT2, SH3KBP1, ST6GALNAC4, PIKFYVE, GOT1, PIN4, ATP6V1A, PRKCE, TRDN, GLRB, RECK, INPP5B, TP53INP1, LRRK2, UBXN1, MYO1A, TFAP2B, ADSS1, FCN1, CACNA1G, SF3A3, BLM, H2AC25, INSR, TLR4, RHOH, RUVBL1, IHH, RPL10L, FGF2, IL4R, SYTL1, DNM1, TACR1, SNRPC, SLC6A7, PAQR3, WNT7A, PCP4, H3C6, MAP2K2, F2RL2, ITIH6, ALPL, CAV3, SLIT3, MAPT, COPS2, SLC17A8, PIK3CA, ARHGAP4, EPN3, SH3BP5, HRAS, PAK2, MICA, INHBB, FZD9, TOR1A, TIPARP, P4HB, POLE, EPM2A, CASS4, RPL15, ZC3H14, TAF8, DNAH3, GPR21, DYRK2, SCN4B, ATP6V1G2, GPX1, CARMIL1, IRS2, RASA3, CD2AP, TRPC4AP, EDEM1, DHDH, DLG3, SOX10, SLIT2, EDN1, BUB1B, HCN1, GSX2, SMAD3, RAP2A, KCNJ14, PPEF2, POLL, LTF, KIF1C, SORT1, TH, RPL22, CDK12, SCD, SPRY2, GSTP1, CYP2A7, MCOLN3, KCNAB3, RAN, IGF1, PCNA, ADRA1A, CD24, HPGDS, TNC, CCP110, APC, PICK1, CTNS, KEAP1, FBXO32, FOXO3, GRXCR1, EDN3, CDK5, HSPA5, KIT, IFNGR1, SDHA, CLN3, EP300, KLHL12, PLXND1, PGLYRP2, MTMR4, SMARCC2, PAK1, SHANK1, LPCAT3, SCN4A, CLIC6, SLC38A11, MAOA, SURF1, OPRM1, OPHN1, FYCO1, PPARGC1B, TCF21, ACTN4, SMAD7, SLC11A2, COL4A1, SLC7A11, CAMSAP1, ACTG1, GPR55, PADI3, HRH2, SMURF1, POLK, KIF21B, PROS1, TUBGCP5, FSHB, USP10, NAA20, SLCO1C1, GPER1, HSH2D, PC, GLUL, ERCC4, SHANK3, EZH2, CP, PLD6, GTF2H3, CCNT1, PSMD9, DOC2A, UBE2J2, SLC25A33, SCX, XCL2, SP2, MAOB, CTNNA1, SLIRP, IRAG2, HDAC11, SYT16, PARP2, CXCR5, PPP1CA, SLC2A5, BAD, SYT3, PSMC4, PINX1, APOBEC3H, ERCC5, ITSN1, BMPR1B, DNAJC6, KDM6A, PKM, PSMD12, KMT5B, HLA-DRB5, A4GALT, PLA2G2F, IFNA5, LIFR, PDPK1, FLT1, IQCF1, HECTD4, MMRN1, TERF2, SLC26A6, TRADD, AHR, PID1, HTR3E, CREB1, MAD2L1, GLRX3, RB1, MTRR, RALGAPA1, TINAGL1, ANGPT1, GZMA, CDKL4, EYS, TPP1, NECTIN1, ADAM2, CEP76, G0S2, PODN, TLK2, TWF2, ISL1, DPP4, HSPG2, GABRB3, CYP1B1, PSMD6, ELOVL1, RRH, CTCF, PRKAG2, TAF7, ATP6V0A1, LAMTOR2, H3-5, WDR35, DICER1, FXR2, GIPR, NUP85, COL10A1, HDAC4, GMNN, SFRP1, ITGA10, PREP, CLEC7A, ALX4, DAB2IP, AP2A2, ADHFE1, ADH5, MAP2K6, MICAL3, CCL19, LDLR, FCGR1A, DACT3, PPIA, NSUN5, P2RX4, HMGCR, AP2S1, ANKRD1, OPLAH, CD109, CCL8, CXCL13, JAK2, SCRIB, CD44, WNK3, ACTN1, CYP27B1, SMAD2, NFKBIA, GORASP1, ADRA1B, CSF1R, GBF1, PRDM16, TNXB, ZBTB1, NCOR2, P2RX2, KNSTRN, OR6B3, DYNC1I1, PKD2L1, PDX1, RAB5C, SPP1, ORC2, SUMF1, PAQR9, MATN1, MRPL57, APOD, BARX2, GFRA4, TYROBP, REC8, MED24, SOS1, HEXB, IFNA4, AHSG, SIVA1, H4C1, PSME4, PSMD13, TNFRSF4, CNTN2, TXNRD2, HSPB1, GADL1, UBB, KITLG, ANXA1, DHX9, MAP3K5, TNPO3, HCLS1, WASF1, KCNJ6, GNAI1, RALA, TFE3, SESN2, SFRP2, NUBP2, AKAP1, ATG16L2, CCDC22, F3, DCP1A, PTPN11, LRP5, NAPRT, CCR2, LRTM1, SWI5, DOCK11, BTBD18, MLC1, FGB, ATP8A2, NAMPT, CCT6A, ATP5MC1, BBS5, NME9, PDCD10, ALCAM, SP100, RABGGTB, CHD7, IL18, PLA2G2D, KIF5A, GJB3, GCLC, PFKM, CD247, PPARGC1A, MUC1, PSEN1, PARK7, IL20, SEC24B, RNF135, SMAD1, MSX2, GRB2, METTL21A, SV2A, PTTG1IP, H4C3, PSMB4, BDKRB2, LAG3, IFNA6, DEFB103A, MUC19, RAPGEF1, EDNRA, RAF1, PRKACG, SLC46A2, CALM2, ERBB4, FUT8, RHOU, HADHB, CHN1, APOA5, GPSM3, BCL6, PCBP2, CXCL9, GDNF, CELA1, RPL38, PSMC3, HAVCR2, NUP153, EHD4, GJA5, CLOCK, BAMBI, BCL9L, ETFDH, PRKACA, YIPF6, HLA-DQA2, PTGER4, HNRNPK, CSPG5, TGFB1, SMPDL3A, BMP15, DSP, MAP1LC3A, LMTK2, PIK3R1, KCNH2, ECM1, NSFL1C, MAPK10, TPM4, MPG, CCNL2, OR5C1, EOGT, KCNAB1, KCND2, WARS1, SLC8A3, TGFB3, SLIT1, DISC1, PIK3CD, WEE2, ACSL3, TAF2, CASC3, PYGL, COX7C, TTLL3, IFT52, FRAT2, CDK4, FBLN1, DENND5B, APBB1IP, SERP1, GHRL, TRAF3, SLC5A5, PPP1CB, CYP1A1, EPHA4, LONP1, ZMIZ1, TBC1D32, MAGI1, CHODL, PFDN2, UQCRQ, CEP120, CD38, QSOX1, MELK, UBA1, PTGIS, MTHFD2L, NSD2, ABCA7, BLVRB, PSMB8, LBP, PPFIA1, RIMS1, TFAP2A, CACNG3, LRP6, SH2D1B, FOXO4, SPRY1, NPY, FAN1, IFNG, TGS1, ANK2, SYT10, SCOC, TIMP2, PEX7, NAIF1, TUBGCP3, CXCL16, CALML3, GCK, KIF19, FGFR2, WNK1, ABCA10, GFRAL, GNA13, GCSH, UCK1, HOPX, UBA52, LNPEP, LAMA4, TMEM127, NTRK1, SLC6A13, ABR, TRAT1, EBPL, AURKA, SPAG5, UNC13B, POLQ, SLC24A3, PHETA2, LCK, XBP1, EFNA5, DDX41, GATC, CHAT, SLC7A9, PSME3, PDZRN3, KLRK1, CDT1, IFI16, GYPA, CARD11, DSG2, TSPYL5, PCOLCE, IL27, FTH1, AMD1, USP17L2, EXT2, MAEA, CCDC81, DHRS2, UBC, ENOSF1, PGM2L1, GCG, BCL2L1, SLC26A2, UBA7, NPR3, CEP43, ERBIN, ASB2, COQ9, CPEB3, VCL, TKTL1, MRPL20, AK5, AQR, ZC3H12A, WNT5A, RAD51AP1, DMAC2L, NR5A2, POLR2F, CACNB1, NAPA, HTR2A, CLTB, MAP2K3, TUBA3C, CCNE1, RARA, ARFIP2, ATF5, DRD2, LEF1, BANK1, CXCL8, CACNB3, ITPR3, UBE2D1, SETDB2, DRD4, PRDM6, ATP5MC3, TRIB3, DLG4, TAL1, RRM1, KIF13A, FLVCR1, RDH11, WNT3, GRPEL1, UBE2L3, ACSBG2, HMOX1, PSMD4, STRC, SYNGAP1, FOXA1, MYD88, CEMIP, CHGA, GRIN2C, PPP2R1B, OBSL1, NUP210, HLA-DRA, SPINK7, MCM9, COXFA4, IL4, DAXX, KDM5C, P3H4, FURIN, DCLRE1C, PINK1, GM2A, HDDC3, ADRB3, MAP6, MYH3, GSK3B, ARSI, CIITA, LDLRAP1, MYH1, KRAS, MED1, ATP7A, H2BC13, PTCHD3, UBE4B, ACIN1, TESC, SETX, ALG6, NUSAP1, SLC25A24, IL6ST, ACTA1, IL6, WNT3A, SUB1, POLR2L, JAM3, FAM161A, BPIFA1, UBE2G2, MCM6, FLT3LG, BCR, COX18, CD59, SSR1, SIRT4, NYAP2, CDC20, CNR2, C1QB, ACTN3, CYLD, SHANK2, MSH3, BGN, OTOF, KLK3, WNT9A, TSPO, PLAUR, RASSF10, DUSP21, TCIRG1, MAP3K14, CENPF, SNCA, CACNA2D2, FLNA, TP53, GNA15, RPL32, KAT6B, AKT2, NDUFV2, ADAM17, PIK3R4, ST6GALNAC6, SLC7A14, SCIN, SPAG16, UGT2B4, PSMC6, XRCC3, TGFB2, IMMP2L, NEIL3, NDUFS2, MEN1, ATXN7, CD101, OSCP1, GCLM, NOD2, ADORA3, CREBBP, UFM1, GPR101, CD7, TRMT2A, MYDGF, SLC5A6, CASP9, PTPRO, NFATC1, MTOR, PIP5K1A, MFF, LEFTY1, SPTLC2, CLTA, RORB, HPN, MATN2, OR13D1, RAD54B, LIPC, TNNC1, XRCC5, SRF, SLC2A1, CETN2, GUCA2A, ZFP57, CYCS, ADCY2, KIF11, CHRM1, C6, DAW1, HNRNPU, FBH1, AMOT, NLRC4, SLC18A1, HTR3A, GOLGA4, MRPS9, RYR1, CDCA5, DNAAF19, VAX1, SSNA1, STAT2, ATR, GPC1, KCNK6, ADAM11, IRAK4, SLC3A1, PSMD3, SPAG6, HOMER1, DYRK3, TCFL5, AMIGO1, ZDHHC2, LYN, MECP2, PIM2, GRTP1, IDO1, WDR48, C1QTNF2, SNUPN, POU3F2, RPN2, PURB, TAS2R16, PPP2R5C, PTF1A, NDST1, ZNF502, ANKRD2, SMO, BMP8B, GRIP1, NTS, MOGAT2, AICDA, MID2, HDAC6, OR8B4, UVRAG, BMP10, RAB32, ATP6V1B1, BMP2, WASF2, BCL2, PPP2R3A, THY1, F2RL1, SEC23A, NR2F6, HMGB2, MRPL47, SKP1, SLC20A1, BARHL2, CNOT9, RAB9A, CRADD, DHRS4, PTH1R, MCIDAS, RPL35A, SOD2, SPAG9, PCSK4, PHYH, MYL1, S100A12, DCTN2, PIGQ, SNX11, UBXN4, GREM1, POLG, NDUFAF2, CTNNB1, PIK3R2, PROK2, HCN4, PASD1, HES1, GLRX5, SLC25A2, MYOM1, TGFA, IL12B, POP1, COX6B2, CDC42EP3, HEY2, TIPE3, SMARCAD1, STAT3, KRTAP8-1, ILRUN, SAMSN1, HDGF, SOAT2, GNB1, PVR, TLR1, PCTP, RAC1, TRAPPC2, DMTN, THBS2, SCG2, CD84, SUMO1, S1PR4, PSMA8, HELLS, SERINC5, IL3RA, OSBPL8, HFE, RASSF2, AWAT1, MBD3, P2RY10, FBXW11, DUSP18, CSTA, VIPAS39, ERCC2, SRPRB, DCLRE1B, GREM2, CCN2, GNAI2, SLITRK6, USP8, DDAH1, PSMD2, MSTO1, ERRFI1, CCL17, HRC, TPT1, TYRP1, JUN, JUP, CUL1, CD55, MAPKAPK5, RPSA, CCR1, ZFAT, DAG1, INPP5A, NKX2-6, CRHR2, BCKDHB, OR13J1, EIF2S1, ATP8B1, MBNL2, KCNB2, C1S, PHF8, TBX3, GSTM2, NANOG, FLOT1, ALOX12, DEDD2, SHMT2, VAMP3, SLC30A8, CDKN1B, ARID3B, TNFSF9, DAGLA, ERFE, SIX2, WNT7B, ATP13A1, NDUFS1, EID3, ACTN2, C5AR2, GIT1, DHX36, SPO11, SLC16A12, PICALM, LCE5A, KPNB1, SERPINA6, CPS1, PYGM, PSMA7, IL33R, ZMYND10, SLC17A1, SLC12A2, TBC1D5, RSF1, P3H1, CYP26B1, DDX6, SH3BP4, LSP1, IFNB1, CCL4L2, SLC13A1, APCDD1, IGSF9B, MCM7, SGIP1, SLC39A12, CDH11, FKBP1B, POLR2D, SLC44A3, RIPK3, ENPP2, SCFD1, DDR1, PNOC, JAG1, HOXD10, RPS6KA5, CDC27, PTAFR, TERF1, AGT, ABCG1, EREG, RELB, SNX18, RHOD, S100B, PLAT, SASH1, MTX2, GK, IGF1R, SPHK1, COL7A1, GAL, SEMA5A, IL1RAP, CFD, MIF, USF3, RAB3GAP1, EZH1, XK, CX3CL1, TRIM2, FAM20A, MMP17, LPL, ATP13A2, HYAL1, RPS27L, IL12RB1, POU5F1, NDUFA13, SQSTM1, CXCR3, FAM20C, E2F2, CANX, PRKCA, NUP214, PYCR2, INPP5F, SFMBT2, RPS4X, AURKAIP1, HOXD3, NDN, HTRA1, DLG1, C5AR1, CXCL11, SOX1, TMED2, CHD3, SPIRE2, RPL23, RAB8A, RNASEH1, RFC3, PRKAR2A, NRG1, LAMA2, IGF2BP1, TRPM6, NOCT, NF2, MBP, CITED1, ST8SIA6, RNF20, CCKAR, RAB38, ALDOB, INPP5K, KCNQ1, GATA1, NANOS3, COL27A1, STXBP6, MACO1, ABL1, RPS6KB2, BMPER, TYW1B, TBX15, SNURF, PTPN2, RHOC, UPF2, LGALS1, NR4A2, HTR1B, DIS3L2, ZNF346, FOLR1, TNFSF13, RC3H1, DNMT1, SMAD4, CSNK1D, FRS2, LEP, CPA2, CDC45, SPA17, MYOCD, HTT, CALM3, NCF1, COL1A2, CCR8, CD276, JMJD6, SLC13A3, MGST1, UBE2Q1, KCNE3, EPHA7, FFAR2, AXIN2, TSG101, CMA1, BRIX1, OPN3, PATZ1, MAPK8IP1, SNX30, DEFB118, ACBD5, PIK3R5, GJB6, MMP23B, TCN2, PEA15, TGFBR1, CWC15, HGS, AQP2, CLCC1, RANBP1, TICAM1, NSUN4, PEX16, PLA2G7, TNF, DECR1, BRAF, IGSF9, MEF2D, RCC2, NSL1, ALKBH3, HSCB, GABARAP, SMPD2, MAP4K5, UBQLN4, KLF2, SUCO, CD40LG, MEF2C, RIMS3, NFASC, NPHS1, ITGAV, GNPAT, NGFR, LILRB4, DCTN4, NDEL1, ALKBH7, CCND1, SOX9, FUT2, ACSM2B, PREX2, NDUFB10, SNTA1, MTMR3, IL23R, KCNIP3, POLD1, ATP2C2, RORA, HIF1A, ESR2, XRN1, RPS27A, CEBPG, LAMTOR3, DCAF13, KLC2, CACNA1C, GBP5, YWHAZ, EIF5, METAP1, OR51A7, APLF, NUDT3, PSMC1, TSPAN5, SRGAP2, MYC, RAPGEF3, CDC42, SUSD2, LAMB3, PPP1R9B, GATA2, JUNB, EIF3CL, TFR2, MASP2, CD34, PSMG2, CLASP2, TTN, SLC1A7, KLK15, CDK5RAP3, BMP6, SLC9A1, EFNA1, ADAMTS6, STX4, RBM8A, BMP4, KRR1, PIK3C3, SLC22A24, CD300A, ERCC3, TARBP2, EDEM3, SYN2, ITCH, ERI1, NPFFR2, IL9, CALR, DISP1, ASIC1, WNT16, CDC42EP5, NTRK3, INPP5D, PRIMPOL, C1QA, HKDC1, MBD1, PLN, CSF2RA, GADD45G, NADK, CLDN1, ARHGEF2, SYNDIG1, MAPK14, ZDHHC9, TP53BP2, OPRD1, MEGF10, HOXA2, TRIM6, CHMP1A
Column: pone.0200003.s006.txt--GALM

Paper: PMC6049916 (part 13 of 145)
